Gene lists read by software from the paper's tables and supplementary files (Rummagene). Names were converted to human gene symbols, whatever the organism studied; row order is not kept.

Genes (30): ACTA1, ACTG1, ANXA2, ANXA4, AP3M1, BARX2, CDCA2, CES3, FOS, GNG12, GPSM2, GTF2IRD1, KMT2C, LAMP2, LAMTOR5, MTSS1, NACA, NCOA6, PCMT1, PFDN1, PPP1CA, RIF1, RPL14, RPL28, RPLP1, RPS18, RPS2, RPS3A, STAU1, TNFRSF12A
Column: pone.0022541.s005.xls-C-Worksheet_C_IPA_generated_epithelial_network_1
Caption: seven of these groups had a median significance of P<0.0001 (enrichment score (ES) >4; **Supplemental Information S1**  Worskeets A–Q. Lists the category of gene set (e.g. CC = cellular location; BP = Biological process; MF = molecular function); term (i.e. specific gene ontology (GO) with GO number); count (no. of genes enriching term); % (percent of total of genes that belong to category enriched by analyzed gene set); P-value (i.e. enrichment of gene set); genes (list of genes enriching gene set by Affymetrix ID); Bonferroni; Benjamini and FDR (false discovery rate) for functional annotation clustering of genes expressed at a greater level in A) epithelium and B) stromal tissue. Symbol, Entrez Gene Name, Affymetrix ID, Fold Change, P-value and False Discovery Rate are listed for C) Genes in IPA generated epithelial network 1; D) Genes in IPA generated epithelial network 2; E) Genes in IPA generated epithelial network 3; F) Genes in IPA generated epithelial network 4; G) Genes in IPA generated epithelial network 5; H) Genes in IPA generated stromal network 1; I) Genes in IPA generated stromal network 2; J) Genes in IPA generated stromal network 3; K) Genes in IPA generated stromal network 4; L) Genes in IPA generated stromal network 5; M) Gene enrichment of Hepatic Fibrosis/Hepatic Stellate Cell Activation Canonical Pathway; N) Genes clustered in IGF canonical pathway; O) Gene enrichment of VEGF signaling canonical pathway. P) Genes in Figure 4; Q) Receptors expressed at a greater level in epithelial or stromal tissue in three week prepartum dry cows.(XLS)  Click here for additional data file

Genes (32): ANXA11, ARHGAP26, BCAS2, CAPRIN1, CDC5L, CPSF6, CRNKL1, CSDE1, DDX23, G3BP1, GIGYF2, GPBP1L1, GSE1, MAPKAPK3, MATR3, NONO, PRPF3, PSPC1, RASA2, RPL30, RTN3, SCAF11, SF3B1, SMNDC1, SNRPC, SNRPD2, SRSF1, SRSF11, STRAP, TCERG1, UGCG, WBP4
Column: pone.0022541.s005.xls-D-Worksheet_D_IPA_generated_epithelial_network_2

Genes (30): ALDH2, ARL8B, BTF3, CMPK1, DYNLT1, DYNLT3, EIF3A, EIF3D, EIF3E, EIF3F, EIF3K, EIF3L, EIF4A2, EIF4B, EIF6, FH, GANAB, HMGN1, HMGN2, MAP4K2, OAT, RPL6, SEC11A, SLC12A2, SRSF9, TNFRSF6B, TRA2B, VDAC1, VDAC2, ZRANB2
Column: pone.0022541.s005.xls-E-Worksheet_E_IPA_generated_epithelial_network_3

Genes (30): CCNT2, DDX20, DHX9, EEF1A1, EPS15L1, FBXL20, GLYR1, HNRNPUL1, MAX, MED10, MED13L, MED25, MED31, MED4, MED9, MSH6, MYO6, POLR1E, POLR2B, POLR3B, POLR3F, PRR15L, RFC5, RPS5, SLC2A1, TEAD1, TFAP2A, UBB, WDR89, YBX1
Column: pone.0022541.s005.xls-F-Worksheet_F_IPA_generated_epithelial_network_4

Genes (29): ADI1, APEX1, ATIC, CALCOCO2, COX6B1, DBNDD2, DCUN1D1, DHRS1, GDI2, GLRX2, ING2, KIAA1217, LGALS8, LSR, MAGI3, ME2, MSMO1, MT1F, NDUFA5, NDUFA6, NDUFA8, NDUFB3, NDUFC1, NDUFS4, NDUFV3, RAB11A, RAB11FIP4, RAB5A, RHOU
Column: pone.0022541.s005.xls-G-Worksheet_G_IPA_generated_epithelial_network_5

Genes (31): ADAMTSL4, ANXA6, BGN, EFEMP2, ELN, FBLN1, FBLN2, FBLN5, FBN1, GYG1, HHEX, HSF4, LAMA4, LAMB1, LAMB3, LAMC1, MFAP5, MYOC, NID1, NID2, PLSCR1, PLSCR4, RABGEF1, SERPING1, SH3KBP1, SLC12A4, SPRED1, SPRY1, SPRY2, TACC1, VCAN
Column: pone.0022541.s005.xls-H-Worksheet_H_IPA_generated_stromal_network_1

Genes (29): ARL6, COLEC12, CST3, CTSB, CTSH, CUL4B, FSTL1, IFITM3, IGFBP3, IGFBP4, IGFBP6, IGFBP7, IL6, IL6ST, IRAG1, JCHAIN, MMP19, MMP2, MSR1, NSMAF, PCOLCE, PRDM1, PROS1, RARRES2, RNASE1, RNASE6, SERPINH1, SLCO1A2, TLE1
Column: pone.0022541.s005.xls-I-Worksheet_I_IPA_generated_stromal_network_2

Genes (26): AP2M1, AP2S1, ARHGAP31, BECN1, CXCL13, DAB2, DNM1, DPYSL2, EHD2, FAT1, FLNC, HMOX1, ITSN1, KLC1, MAP1B, PHLDB2, PICALM, PIP4K2A, PLEKHO1, SGCB, SGCE, SIRT2, SMURF2, SPOP, STC1, UBTF
Column: pone.0022541.s005.xls-J-Worksheet_J_IPA_generated_stromal_network_3

Genes (25): ARHGDIB, ASPN, BCAM, CD68, COL1A1, COL1A2, COL3A1, CTSK, DCN, ENG, ERG, ETS1, FLI1, ITGA5, ITGB3, LUM, MMP14, MRC2, P4HA1, SERPINA5, SPARC, SRGN, STAB1, TGFBR2, TIMP2
Column: pone.0022541.s005.xls-K-Worksheet_K_IPA_generated_stromal_network_4

Genes (27): ADAMTS4, ADGRL2, AXIN2, C7, CASP4, CD1D, COL4A1, CTSS, CXCL2, DLGAP4, ENPEP, FGL2, FN1, HLA-DQB1, HTRA1, LGALS1, LGALS3BP, MTCH1, OMA1, PDPN, PTGER4, S100A4, SHANK3, SNAI2, TGM2, TNS1, TRIB2
Column: pone.0022541.s005.xls-L-Worksheet_L_IPA_generated_stromal_network_5

Genes (23): A2M, ACTA2, CCL2, CCL21, CCR7, CD14, COL1A1, COL1A2, COL3A1, CSF1, FGF2, FGFR2, FN1, ICAM1, IFNAR1, IGFBP3, IGFBP4, IL6, LBP, MMP2, SMAD4, TIMP2, VCAM1
Column: pone.0022541.s005.xls-M-Worksheet_M_Gene_enrichment_of_Hepatic_Fibrosis_Hepatic_Stellate_Cell_Activation_Canonical_Pathway

Genes (125): A2M, ADAM10, ADAM12, ADAM19, ADAM9, ADAMTS1, ADAMTS4, ADAMTS5, ADM, ANGPT2, ANGPTL2, ANGPTL4, APOD, ASPN, BGN, BTC, C1QB, C1S, C2, CCL14, CCL2, CCL21, CCL8, CCR1, CCR7, CD109, CD14, CD1D, CD34, CD47, CD68, CD80, CD86, CD9, CDC42EP2, CFH, CFI, CHI3L1, CLU, CMTM4, COL16A1, COL18A1, COL1A1, COL1A2, FGF2, FGFBP1, FGG, FN1, GABBR1, GHR, HTRA1, IGF1, IGF2, IGFBP3, IGFBP4, IGFBP6, IGFBP7, IL18, IL6, ITGA2, ITGA5, ITGB1, ITGB3, ITGB5, ITGB6, JAM2, KDR, LAMA4, LAMB1, LAMB3, LAMC1, LDLR, MMP19, NID1, NID2, NTS, OGN, PCOLCE, PDGFC, PDGFRA, PLAT, PRLR, PROS1, PRSS16, PRSS8, PTPRF, PTPRK, RAB28, RAMP2, SFRP1, SFRP2, SFRP4, SLC12A4, SLC15A2, SLC16A1, SLC1A1, SLC2A1, SLC2A3, SLC31A1, SLC40A1, SLC4A2, SLC5A1, SPARC, SPRY1, SPRY2, TAC1, TCN2, TFPI2, TGFB2, TGFBR2, THBD, THBS2, TIMP2, TIMP3, TNFRSF12A, TNFRSF1A, TNFRSF21, TNFRSF6B, TNFSF10, TNS1, TNXB, TRH, TTR, VEGFA, VEGFC
Column: pone.0022541.s005.xls-P-Worksheet_P_Genes_in_Figure_4

Genes (72): ADGRD1, ADGRF5, ADGRG1, ADGRL2, ADGRL3, AXL, B2M, BCAM, CALCRL, CCR1, CCR7, CD14, CD80, CD86, CELSR2, CHRNB1, CLDN3, CLDN4, COLEC12, DDR1, EDNRA, F2RL1, F2RL2, FCER1G, FCGR2B, FGFR2, GABBR1, GFRA2, GHR, GPR108, GPRC5B, HLA-A, HLA-DQB1, HNRNPM, ICAM1, IFNAR1, IL1R1, IL6ST, ITGB1, ITGB3, KDR, LANCL1, LGALS3BP, LPAR6, LYVE1, MRC2, MSR1, NPR3, NRP1, PDGFRA, PRLR, PTAFR, PTGER4, PTPRC, PTPRE, PTPRG, PTPRH, PTPRU, RARRES2, ROBO1, S1PR1, SCARA3, SFRP1, SFRP2, SFRP4, SIGMAR1, TGFBR2, THBD, TNFRSF1A, TNFRSF6B, TRIB2, TRIO
Column: pone.0022541.s005.xls-Q-Worksheet_Q_Receptors_expressed_at_a_greater_level_in_epithelial_or_stromal_tissue_in_three_week_prepartum_dry_cows

Paper: PMC3146472
